Source: Rummagene, which extracts columns of genes from supplementary tables. Genes are given as human symbols even where the study used another organism, and not in the table's order.

Genes (806): PATJ, HTR2C, DSG4, SGK1, TCF15, OR2K2, TMEM132C, CKM, DNAI2, WNT16, HSD17B6, SLC15A2, PRL, PTTG1IP2, STS, C1QTNF3, GPR88, EIF4E1B, PKP4, HMX3, DLX3, NXPH1, SLC7A8, TRPA1, BACH2, ENPP6, ABHD12B, ASIC2, EMX1, CLYBL, RUNX2, ST6GAL1, DEFA5, SGK3, LMX1B, RAI2, SH3D19, SH3GL3, DDR2, CROT, ACSF2, SLC16A2, TH, PPP1R42, AGBL4, ASCL4, FOXG1, PPFIBP2, PLS3, GALNT15, NSMF, OR2D3, PROK1, PFKFB3, GNAI2, PREX2, VIPR2, EOMES, TMEM213, ALK, PTX4, PERP, TAS1R1, ADPRH, COL17A1, PDLIM4, TBC1D4, ISM1, SV2C, PM20D2, SMIM8, NFIB, TINCR, DKK2, NPR3, EZR, TMSB4X, FGF18, SIX1, LDLRAD3, FZD10, SMTNL1, CD44, EBF2, MEGF11, VWC2L, PLTP, CLCF1, PRSS12, SIPA1L2, NDRG2, FOXP2, CYP2S1, RASL11B, ZNRF4, SSPN, TSPAN11, KIAA1755, KCNK2, GYPB, SCN3B, LRRTM1, CD81, GABRG3, SH2D7, DACH2, TMTC2, COLGALT2, SEC14L6, PCSK9, CCDC68, ANXA6, SLC30A3, MYH15, RBMXL2, PRKCB, DIRAS3, HORMAD1, MARVELD1, DLX4, GLT8D2, TEX15, DNAH7, TEKT2, SLFN11, RSPO1, SPINK7, DCAF12L1, RASAL1, ZCCHC24, PRPH2, ITGA9, SLC17A9, GALNT7, GOLGA7B, ADGRG2, MMP2, SP5, OR2T33, HYAL1, ANPEP, MFAP4, NCMAP, NEFH, NKD2, ENPP3, LEF1, BEX2, SOAT2, MAB21L1, PLEKHF2, CCDC3, VSX2, PTCH2, TMEM45A, LBH, TGFBI, CIROZ, RTTN, PTH2, PLEKHH2, CNGA3, PRKG1, GRIA2, STC2, NPY1R, OR2D2, MYO1B, DNAH2, CYP2J2, FAT3, MAK, ALPL, A1CF, COL8A2, TLR8, GLRA2, ADAM12, PTPRQ, TENM3, NXPH4, CDSN, CSRP1, ZNF215, SUSD1, PAQR9, TBC1D30, KL, KREMEN1, LEP, GIMD1, IL22RA1, VTCN1, RFX2, MVP, OR10A4, NALF1, NTN4, TBX15, MOB3B, GMNC, ACKR3, OTP, CCDC172, CALCRL, NKD1, ZNF732, FBN3, ASB15, CD38, ANKRD30B, EMID1, P4HA2, COL5A1, CPNE9, ERN1, PLAC1, DCHS2, KLRD1, SORBS2, ISLR2, TRPM6, SYCP2L, SPINK13, ZNF878, MEFV, CFAP77, THBS1, KY, SPANXA2, THSD1, TMEM51, SFN, IGSF22, FIGNL1, CD82, AKAIN1, OR10A2, KLK13, CES1, CFAP61, PTGER2, UNC5D, TCF24, EFHD1, TMBIM1, DCX, PLCB1, KLF12, GHR, PROKR2, ATP8A1, C7orf33, ZNF716, HDAC9, PDE6H, S100A6, ROR2, ZNF99, NTN5, CACHD1, MYOM3, PCDHB2, CCL25, MCTP2, ARHGAP36, PDE1C, CAPN13, TSPAN17, PAX3, RNF43, SLC10A4, FGFRL1, PHLDA1, FANCC, CORO2A, AP1S2, PIWIL4, NOL4, PSAT1, ZHX2, CHRNB4, PAK3, AMHR2, ESPNL, CFAP47, FOXF1, UNC5CL, ITGB6, CD5, MPP3, TBCK, LRAT, DLX5, OR13D1, CDK5R1, STUM, ELF1, LRRIQ1, TRIM49C, ZMAT4, NMNAT3, LECT2, MKX, KLHL13, SLC22A23, EPHA8, TRIM58, TST, GRM8, CER1, IFT57, CLIC6, ZBBX, LPIN1, FOXE3, SETD7, TANC2, DMRT2, CALHM1, CTTNBP2, CD63, SLC16A7, ADRB3, AMPD3, TMEM252, WIF1, UNCX, RCN3, TRDN, COCH, NIN, APCDD1, TRIM49, EPDR1, DKK4, ZNF804A, GPR141, BPIFA2, MGAT4D, SLC16A12, AKR1B15, NUDT4, MEIS1, RHO, ERICH2, NOTUM, PHLDB2, S100A14, PAQR6, DBNDD2, PCOLCE, VIM, FPGT-TNNI3K, RP1, MYOT, PIWIL2, PGM5, PLPPR5, RANBP17, ZAR1, KCNB2, SPCS3, FRMD6, LEMD1, SYT6, PAQR8, CYB5R2, LGI2, AQP3, DAO, TES, CHPF, RNF183, ZMAT3, TCP11, MSR1, NLK, DEFB124, CEMIP, MYT1L, MANF, GPR139, APP, TBX21, CTSK, TMEM114, OPN5, COL23A1, ZNF385C, RASIP1, PRDM12, SNCAIP, GNAT1, KCNH7, PPP1R16B, ADORA1, CILP, SFTPA2, NETO1, SLC2A7, ADGRG1, TYR, ZC2HC1B, MTSS1, ANKS6, IZUMO1, OR2W3, ZNF503, TNFRSF9, DCAF12L2, SLC6A3, RNF180, RXFP3, EML6, RSPO2, NCR3LG1, ALDH1L1, FBXL7, KCNH5, TSPAN19, EHHADH, GOT1L1, NKAPL, TRABD2A, SPINK9, HAS3, SLC2A5, SAMD7, ADAMTS5, MS4A15, B3GNT5, TTC23L, PLEKHO2, MATN4, EPS8L2, ANKRD62, MUC19, KRT83, QPRT, LIN28B, DNMBP, RGCC, ITGA2B, AXIN2, PTH2R, NIM1K, TNFSF8, LMX1A, ERG, NRN1, FMO1, LRRC55, TCF7, C8orf74, MYO3B, SIX6, OR5K1, OR2T8, NID2, MTMR11, TACR1, PLA2G1B, SCARF2, SPTLC3, ADAMTSL1, ARSJ, TSPAN9, GCA, METTL21A, ZNF679, CFAP45, TGFA, HEPH, NET1, S100A11, LAMP5, PRSS56, VWA3A, LTK, ALPP, ZNF648, RAB11FIP2, CITED2, NFATC2, AKAP6, FAM237B, BARHL1, GPR153, CDC50B, GAP43, GABRG2, EYA1, XBP1, TRIM6, DSG1, TIMP4, XKR9, PYCR1, MYOC, IRX5, EFCAB5, LY6G6D, NOS2, SPANXA1, TNFRSF19, INSM2, SH2B2, NPY5R, ELFN1, GAD1, LHCGR, LYPD2, B3GNT2, CFAP46, SGCD, VAMP5, KRT81, WNT4, ATP1A2, ASB13, SLC6A15, SLC45A2, GDNF, VDR, ZC3HAV1, FABP2, GZMM, SPANXB1, RBM24, EFNB1, YIPF7, PPP1R3A, GDF7, ATP6V1C2, REM1, SELENBP1, ECEL1, BEND4, LMCD1, S100A16, OR2AG2, DMRTB1, LGR5, MSX2, SLC1A4, AIMP1, OSBPL3, PYGL, TRPC5OS, REG1B, ADAMTS7, C22orf31, NMT2, TPPP3, TMEM108, FKBP14, SYTL1, SEMA3B, PTPN5, LSR, CLDN10, MYL1, CCDC80, CRTAP, NENF, MLC1, BNC2, TOX, IRF6, TRPC5, P2RX6, RSPO4, COLEC12, PCDH11Y, IQSEC3, CWH43, FAM216B, LDHD, EMX2, STC1, LGR6, PTHLH, CALD1, RREB1, SH2D2A, GADD45A, FOXA2, SNX20, WNK4, GXYLT2, OR1C1, FAM171A2, RGL1, GATA5, CEP112, TCHHL1, AOX1, KLHL29, RPH3A, BMP4, ITPR1, PDE11A, CYP4F12, ZNF365, ASCL5, COTL1, CACNA2D1, AHNAK, NRCAM, HRH2, CIDEA, TMPRSS9, SHISA6, FGF2, LGALS9C, MAP4K5, ADAMTS3, LAMB1, GYPE, OR6T1, SH2D4B, JAM2, QRFPR, GCNT4, TSPAN8, OR10A5, FREM3, FAM81A, PMP22, MAPK13, PODNL1, PLCB3, ARMC3, ITGAD, CYB561, SAYSD1, GALNT16, SLC13A2, RAVER2, TRIM71, DMRTA2, B3GNT9, MAGEC3, WNT11, CCDC62, NEDD4L, MYB, MCOLN3, TMEM150C, MSLN, TPH1, TPSG1, SERPINE2, PDE2A, BIRC3, SLC39A8, CCBE1, ALB, TNFRSF11B, EPHA3, TMEM215, SLC1A3, PCGF5, RRBP1, PLXDC1, KHDC3L, FMOD, ADAM19, ABR, SPANXD, SURF4, FJX1, SPINK14, SOCS2, CDH1, LCAT, CFTR, NPFFR2, FER1L5, SLC35D3, HYOU1, CD226, IMPG1, TTC6, FGF20, E2F7, RALYL, B3GAT1, ALDH1A1, PDC, SNPH, TAGLN2, GRIP2, MPPED1, CLGN, DLK1, TLE2, TRHR, SLC9A5, ESM1, SLC25A18, RUNDC3B, SSC4D, ATAT1, CNDP1, LHX6, SPANXC, ATOH8, TAC1, CLCN2, BAMBI, RAX2, ASXL3, SLC22A16, FOXA1, ADAMTS1, ATRNL1, MLPH, EFNA4, CALHM2, CABP4, HLA-A, NAV2, NPY2R, DCBLD2, GRB10, PRRX1, LRRN1, PRPH, FGF10, CREB3L2, RASSF5, DAP, BEND7, LHX4, NXPH3, SLIT1, GJA3, PTGS1, FOXN4, SYCP1, ASCL2, NFATC4, BHMT, WDR64, INA, PTBP3, DMC1, ENC1, ZNF91, PGC, TRPC7, ZNF138, CFAP206, SYK, TPCN1, IL15RA, NIPAL4, SEMA3A, SRPX, CHRM4, ADAMTS20, STT3A, IL12RB2, TNC, ABCD2, MACROD2, ARHGAP4, DRD1, PALD1, RPRM, NWD2, ERBB4, VAX1, C14orf39, LRRC7, KAZN, AMDHD1, ALX1, PRSS22, EDN3, EPHA7, SYTL4, PLA2G3, CBLN2, SYT16, DCDC2, TRADD, CRB2, HS3ST5, RASSF3, MPP1, DISP3, FBLN1, DKK1, SLCO5A1, FAM149A, ACADL, CACNA2D2, CAMSAP3, SPRY2, FUT4, EBF4, GABRE, SRPX2
Column: vdaf194_suppl_supplementary_tables_2.xlsx-DE_genes_WNT_vs_other-Ensembl_Gene_stable_ID

Genes (818): COTL1, RRBP1, NOS2, ATAT1, VSX2, TMEM108, PTPRQ, NEDD4L, SH2D7, BEND7, DBNDD2, RTTN, GOLGA7B, CEMIP, PLXDC1, DLX3, LY6G6D, SLC10A4, CREB3L2, FOXA1, DKK2, PRDM12, B3GNT2, NUDT4, WNK4, GABRG2, PM20D2, MARVELD1, MKX, NPR3, DDR2, ZNF648, LRRC7, PDE1C, OR2T33, TRIM71, TMTC2, PTCH2, TCP11, GATA5, PLPPR3, PROK1, DLK1, RNF180, ABHD12B, TGFBI, SGK1, SH2B2, NTN5, CALHM1, MTMR11, BHMT, NIN, GXYLT2, GLRA2, IRF6, SLC35D3, KRT83, MYOT, SPINK9, FUT4, COL17A1, TPSG1, OR2D3, GABRG3, ITPR1, STC1, CTTNBP2, IFT57, NFATC2, ANKS6, XKR9, ESM1, ZNF676, CCDC68, CFAP61, EOMES, OPN5, GALNT7, PROKR2, LHCGR, APCDD1, TAGLN2, MYL1, CROT, ASCL5, KL, EML6, TBX21, PFKFB3, NIM1K, ISM1, NXPH3, VAX1, NPY5R, NENF, SPINK7, ALX1, SLC16A7, REM1, OR10A5, NKAPL, SLC6A15, PTGS1, CCDC3, KAZN, IL22RA1, ZMAT4, RASSF3, ATP6V1C2, NET1, SCN3B, ANKRD62, BACH2, CHRM4, CCDC80, PRPH2, ADAM12, GRB10, TAS1R1, RBM24, SIPA1L2, CFAP206, FOXN4, TSPAN8, PLS3, RXFP3, FMO1, ZNF99, LEMD1, NCMAP, FOXF1, NDRG2, MMP28, LDLRAD3, EFCAB5, MATN4, C22orf31, B3GNT9, EFNA4, EMX2, CRTAP, TRIM49, SLC2A5, SIX6, PGC, WNT11, ZNF729, ADAMTS7, SEC14L6, RHO, PPP1R3A, NALF1, CTSK, RAB11FIP2, SPANXC, TTC6, ALB, LEP, LGR6, PDLIM4, LECT2, AHNAK, P2RX6, DNAH2, FAM216B, SH3D19, RASL11B, ZNF503, NETO1, GADD45A, HLA-A, VWA3A, DACH2, SHISA6, CIROZ, LRRC55, DSG1, C1QTNF3, PDE2A, ZMAT3, CITED2, ENPP3, CDK5R1, EPHA7, KIAA1755, RAI2, S100A6, CCBE1, HTR2C, CNDP1, SMTNL1, MYO1B, CKM, CDSN, FBXL7, NXPH1, TEX15, CCDC172, FKBP14, CALHM2, RUNDC3B, PALD1, HORMAD1, ASCL4, RANBP17, RGL1, MYB, LMX1A, VIPR2, PLTP, RNF43, SV2C, HAS3, CYP2J2, FMOD, RPRM, MS4A15, CYB561, FAM171A2, CD44, VAMP5, TSPAN17, GPR179, TES, TRABD2A, TSPAN19, CFAP47, RP1, CLCF1, UNC5CL, LIN28B, ATP8A1, MAP4K5, B3GNT5, MGAT4D, BEX2, P4HA2, THSD1, SPANXA2, DCAF12L1, SLCO5A1, EHHADH, TYR, E2F7, ARHGAP36, SSPN, TMEM114, SYT16, CILP, ANKRD30B, NFIB, TBC1D4, CER1, CDC50B, PLCB3, EBF2, SOAT2, SEMA3A, BPIFA2, EFHD1, CD81, CFAP46, TTC23L, ISLR2, KHDC3L, EZR, MAB21L1, ADGRG1, MACROD2, PRKG1, FAM237B, OSBPL3, KCNH5, ALDH1L1, GAD1, YIPF7, TPH1, ZNRF4, PCOLCE, BNC2, COL23A1, FGF20, RREB1, FAM81A, ALPL, DCAF12L2, CACHD1, OTP, LCAT, SH2D2A, MPP3, AXIN2, DNAH7, ST6GAL1, TGFA, PRPH, GPR153, CIDEA, MEIS1, MPPED1, RUNX2, ZC3HAV1, CAMSAP3, TNFSF8, CACNA2D2, NLK, COLGALT2, UNCX, PTX4, SAMD7, TRIM6, WIF1, DKK4, MVP, CYB5R2, AGBL4, ANPEP, SFTPA2, BIRC3, RSPO1, NMNAT3, PSAT1, NFATC4, GRIP2, TNFRSF11B, DLX5, REG1B, B3GAT1, LYPD2, AIMP1, ENPP6, ZNF732, PLAC1, TINCR, ZNF365, VDR, SAYSD1, TMEM252, NKD2, ASCL2, SYCP1, KY, FABP2, DAO, S100A16, ZNF138, DISP3, MAPK13, ENC1, PRRX1, FOXE3, TBCK, AZU1, FOXA2, BMP4, SURF4, FBLN1, TH, C14orf39, PDE6H, MSX2, LMCD1, PMP22, SPANXB1, SYT6, S100A11, BARHL1, FER1L5, ANXA6, DMC1, MYH15, CABP4, EPDR1, PRL, OR6T1, SLC1A4, FANCC, ALDH1A1, GALNT16, ZC2HC1B, HYAL1, FREM3, EYA1, WNT4, EIF4E1B, ATRNL1, SMIM8, FAM149A, DSG4, NID2, HDAC9, AKR1B15, MLC1, EPHA8, SLC17A9, IL12RB2, RBMXL2, ABR, CHPF, PDC, IMPG1, CEP112, RAX2, CD82, DMRTA2, SELENBP1, CD226, GPR139, METTL21A, DEFA5, FRMD6, ERG, ARHGAP4, FAT3, GNAI2, AQP3, STS, PAQR6, RFX2, IQSEC3, ARSJ, GCNT4, ADAMTSL1, ELF1, KCNK2, ADAMTS3, TRIM58, KCNQ1, TCF15, ZNF716, ZNF804A, GCA, SNPH, CNGA3, RASSF5, LTK, UNC5D, SLC16A2, MYO3B, JAM2, C8orf74, TPPP3, OR2D2, TMPRSS9, NPY2R, NCR1, ZCCHC24, SCARF2, SLC45A2, VWC2L, PCDH11Y, SETD7, PLA2G1B, SERPINE2, ZNF215, LRRIQ1, DIRAS3, AMHR2, ZHX2, TNFRSF19, CPNE9, MAGEC3, KLHL13, ITGAD, EBF4, SLC15A2, NSMF, IGSF22, PLEKHF2, TPCN1, SYK, ACKR3, LGALS9C, PRKCB, LMX1B, VTCN1, ADORA1, TMEM132C, GNAT1, CD5, CALD1, HEPH, SRPX2, TNC, SLC22A16, HLA-DOA, NWD2, LGR5, TMEM215, TRPM6, SLC2A7, SFN, PAQR9, PAX3, PHLDB2, IZUMO1, ERN1, PTGER2, DNAI2, FGF10, PAK3, TRPC7, SLC9A5, PPP1R42, NRN1, SSC4D, GPR141, SNX20, EDN3, SLC25A18, SYCP2L, SYTL4, TSPAN11, LSR, MTSS1, OR10A2, CLDN10, BEND4, APP, NOTUM, ATOH8, GLT8D2, NRCAM, CLGN, ITGB6, CLIC6, CLCN2, LRRTM1, ADPRH, SPTLC3, SLFN11, PDE11A, RALYL, AP1S2, CDH1, ECEL1, DCBLD2, MUC19, GYPE, ASB15, CFAP45, OR10A4, PYCR1, ESPNL, COLEC12, KRT81, STUM, SP5, TBC1D30, HMX3, LDHD, TRHR, CACNA2D1, RSPO2, TANC2, PTH2, PAQR8, PLCB1, GAP43, LPIN1, RASAL1, WNT16, ADGRG2, ZNF679, ALK, PRSS22, OR5K1, GALNT15, NMT2, SLC7A8, TRDN, SLC6A3, DMRT2, MANF, TMEM213, GDF7, PIWIL4, PKP4, PLEKHH2, KLHL29, LHX1, AOX1, MLPH, PLA2G3, EMX1, DRD1, PODNL1, NPY1R, AMDHD1, MAK, SGCD, ITGA9, PTHLH, DNMBP, FPGT-TNNI3K, GIMD1, TCHHL1, RNF183, MEGF11, SNCAIP, HSD17B6, PRSS56, MMP2, SPANXD, SLC1A3, MYOC, THBS1, ZNF91, ARMC3, ADRB3, BAMBI, OR1C1, PRSS12, TMBIM1, GOT1L1, ALPP, TMEM51, TRPC5OS, FOXG1, HS3ST5, TACR1, SH3GL3, CAPN13, GPR88, SUSD1, TRADD, PHLDA1, PTH2R, RGCC, AMPD3, TMEM45A, KLK13, NOL4, SPCS3, ASIC2, RAVER2, PCGF5, ELFN1, SLC16A12, CFAP77, ZNF878, ADAM19, PTBP3, LAMB1, NCR3LG1, KCNB2, GABRE, TRPA1, ABCD2, TLR8, RCN3, TRPC5, MSR1, SIX1, CFTR, SPINK14, TCF24, PCSK9, CES1, COL5A1, SLC22A23, TSPAN9, DCDC2, CSRP1, TCF7, SYTL1, FIGNL1, PCDHB2, CWH43, OR2K2, CCDC62, KREMEN1, CYP2S1, LRAT, CD63, NKD1, CRB2, ROR2, EPHA3, PTPN5, TLE2, GRM8, MPP1, TBX15, TRIM49C, XBP1, DCX, LBH, FGF18, GMNC, HYOU1, ACADL, KCNH7, KLF12, QRFPR, CCL25, SPINK13, EPS8L2, VIM, LEF1, ERBB4, ZNF385C, SORBS2, NEFH, DMRTB1, FOXP2, WDR64, RASIP1, LHX4, DCHS2, GHR, MOB3B, SLC30A3, AKAP6, RPH3A, PREX2, PPP1R16B, FBN3, TENM3, PERP, TNFRSF9, MYOM3, KLRD1, ZBBX, ACSF2, ASXL3, DKK1, LAMP5, INA, OR2W3, SPANXA1, TMEM150C, PGM5, MSLN, COCH, SLIT1, DLX4, DEFB124, FZD10, NXPH4, PYGL, QPRT, IL15RA, PLPPR5, ERICH2, MYT1, CALCRL, ADAMTS20, MCOLN3, TOX, A1CF, SH2D4B, EFNB1, IRX5, OR13D1, ITGA2B, CYP4F12, DAP, S100A14, INSM2, OR2AG2, SGK3, CD38, LGI2, CLYBL, SLC13A2, C7orf33, TST, CBLN2, LRRN1, GYPB, MFAP4, RSPO4, NIPAL4, TEKT2, GZMM, SOCS2, NAV2, PIWIL2, SRPX, TMSB4X, ASB13, SLC39A8, HRH2, GJA3, GRIA2, COL8A2, NTN4, AKAIN1, STC2, PPFIBP2, FJX1, GSDMD, SPRY2, ADAMTS1, LHX6, ZNF117, CORO2A, PATJ, MCTP2, FGFRL1, NPFFR2, CHRNB4, OR2T8, PLEKHO2, MEFV, TAC1, TIMP4, ZAR1, ATP1A2, ADAMTS5, SEMA3B, STT3A, MYT1L, GDNF, FGF2, EMID1
Column: vdaf194_suppl_supplementary_tables_2.xlsx-DE_genes_WNT_vs_other-Gene_name; vdaf194_suppl_supplementary_tables_2.xlsx-DE_genes_WNT_vs_other-HGNC_ID

Genes (1505): SLC6A6, HDC, DHDH, COL27A1, HOXD10, PDE6H, MMP11, TBR1, EGFR, CPLX1, KCNV2, HES1, SEMA3E, MDGA1, EHHADH, PCDHGA2, CHST1, SNTG2, CCDC169, STK33, OR2A1, PCDHGA1, WIPF3, EDNRB, MRO, GLRA2, SEMA6A, IMPDH1, CPNE5, FCER2, CYYR1, PTPN20, TMEM266, CA9, AQP5, PRAMEF17, ABCA7, PRDM16, NUAK2, PGR, KRT222, HTR3A, CXCL14, PLA2R1, SRRM3, CHST7, MSN, PTX3, CRYBA2, IGFBP6, ANKRD6, ALPK3, ELMOD1, MMP15, GALNT15, SRGAP1, EPHB3, PCSK9, PROK2, VTCN1, PRL, HS3ST3A1, EMILIN1, ROM1, FAM178B, HLF, TMEM72, PPP1R1C, OSTN, ADGRA2, NLK, LIN28A, LRTM2, KNG1, C10orf71, PLXNA2, KCNB2, TNFRSF10D, GFY, STEAP1, DLX6, PAPPA2, ELSPBP1, C1QL1, DENND2C, SEC14L5, CCDC190, TULP1, RND1, F5, KCNS2, CLIC1, CSH2, GAB3, ADAMTS6, CACNA2D3, IPCEF1, OLIG3, WT1, TCF23, MYLK3, CASP7, IGSF21, PPARGC1B, RAB33A, HPCA, JPH4, TLE4, GLYATL2, TPBGL, RGS2, MT1M, MOBP, FSD1, BSPRY, RHBDF1, MAB21L2, MROH2B, PHACTR2, ADH1C, SLC22A6, VWA1, CCDC169-SOHLH2, MYBL2, MMP17, SLC17A7, SNX7, RREB1, ASB18, IFNL1, GOLGA8K, FRZB, REST, ABCA4, KCNAB3, EVC2, TRPV4, ROBO2, ATP1A3, KIF21B, ALDH1A2, MARCO, AMBN, KLK3, FGF10, TBATA, SPOCK3, IGSF3, WNT5B, POU3F3, ANO2, GINS4, PREX1, SLC4A11, TEX9, SPATA31E1, RPH3A, SLC39A12, SLC44A3, TMEM200C, EPCIP, DLC1, DNMT3L, IRX6, LTC4S, CD3E, POU4F2, C2CD4A, MMEL1, ADAMTS15, PALM3, P2RX2, HS3ST5, POU3F2, OTOP3, CHRM3, CNIH2, ABCC12, USP2, ST18, TRIM49D1, GABRA5, KCNK5, DES, OR5V1, SSTR3, RHOH, LITAF, SLC22A3, MPP3, CNTNAP5, SPINK6, BCO1, PPP2R2B, SOCS3, GNGT1, CABS1, DHCR24, LBX1, NR3C2, ODAD2, HCAR3, GAB1, NDRG1, MAP7, MDFIC, GPR88, ANKFN1, OR11H12, KCNK6, YPEL2, DOCK5, PTCH2, HMG20B, SOX3, GPR62, PTPRO, RTP5, CADPS, PLEKHG3, SGCA, CTSC, RET, NID2, STX3, EYA2, PKP1, CLEC2A, TMPRSS13, ICAM5, CLDN34, CTCFL, AGBL1, CCDC8, MPP4, LMAN1L, USH1G, KLF1, CACNA1F, TRPA1, CA4, ERF, TSPAN9, C1RL, TNP1, ASTN2, OMD, NOTUM, ITGA7, CPLX3, PDZD2, DUSP2, KCND2, CCDC54, SERPINI1, UBE2QL1, C3orf80, RBPMS, AK1, OR13C4, VGLL3, GRIN3A, PRKG2, HK3, SLC6A18, BSX, LY6D, SLC29A1, EVC, NPR3, BHMT2, TLX3, RSPO3, PLXNA4, GBP7, PCDHB15, LDHB, CFTR, PRDM12, CPT1A, ZSCAN4, DBI, NRL, CPLX4, PTGFRN, CRB1, PCNT, CES5A, KCNJ18, KCNJ10, MAGEA6, RALB, ID4, TMPRSS6, DAGLA, PLSCR5, LHX5, GPR63, KCNA3, HOMER3, MIMS2, HMX2, EPHB4, EMX1, TCF7L1, ZAN, GCGR, CSRP2, TOX3, SMCO3, DDI1, NPHS1, TPH1, FMO3, MYH6, DLX3, PRKD1, ABAT, BBX, SDC2, SLC22A23, DSP, PCDHB6, KLK4, PADI2, FEZF2, PDE3A, ALX1, CYP27C1, SNAI2, S1PR1, PSD, PHGDH, DDX60, CACNG7, TSHZ1, KCNG4, FSCB, POTEF, B3GNT2, NOTCH3, DIO2, ENTPD2, CAPN8, TGM3, PLD2, MME, BAIAP3, GLYAT, CLEC2L, KCNT2, CDK2, PCGF5, LMX1A, LRRC31, TMEM144, BHMT, RHO, ZNF716, MYBPC1, KIAA1210, DRGX, ADAMTS14, PRPS1L1, SOX21, FOXD2, GRIP2, MACROD2, SIX1, LKAAEAR1, C1S, CCER2, DMBX1, TRPC5, FAM180B, FLNA, PERP, ADISSP, ATP10B, SAMD7, RAB36, KRT7, OTOG, FAM25C, C2orf80, ZNF385D, NID1, DAND5, HTR2C, GHRHR, CACNA1C, LGR6, IRX1, DPYSL3, FGFR1, LRIT2, SOX10, RTN4RL1, P4HA2, PDE11A, PLAT, OTOGL, SLC24A4, CDH24, NEURL1B, CABP1, ETV3L, CLDN1, GPR37, GCH1, NOTO, PDE5A, PDE1A, CRLF1, NOTCH1, ZFP42, STOML3, CHRM1, ENAM, DLX1, PPEF1, INS-IGF2, HNF4G, ST8SIA1, CDX1, TMEM233, ANKRD35, DLK1, SMTNL2, PAWR, PLEKHG4B, CA3, BSPH1, MYCN, OR2A42, IRF4, IL25, TNFSF14, FMO4, GDF7, OR13C2, KANK2, BACE2, FRMPD1, OLFM4, MAMSTR, HHATL, RLN2, MAPRE2, PLD6, ABTB2, KLHDC7A, PHYHD1, SOX9, OBP2B, PI16, GRIK4, ELFN1, GOLGA8N, EDN2, CD101, REEP4, CHD5, DISP3, PRRT4, DYNC1I1, MOGAT1, PYY, ATP2A1, SPATA20, NGB, ARC, TEAD2, RDH10, BIRC7, OR2W3, ERP27, MRC1, GABRR2, XKRX, NIM1K, AMN, HFE, HAPLN3, TRPM8, TRPC7, RLN1, ATP2B4, PHF3, NRIP2, BARHL2, LAMB2, UNC5C, NEU2, ABLIM3, HTR3B, CNTN6, RPS6KA6, KLK2, CILP2, DAO, NBPF19, SAG, PIM2, THBS4, POU6F2, SNCAIP, SFRP1, OLFML2B, LAMC1, PTGIS, MSRB3, SUCLG2, CH25H, DAPK1, PLEKHA7, FZD2, OR5C1, SLC22A8, CACNA1G, TMEM38B, B3GNT7, BARD1, FABP7, THBS2, IL15, GREM2, XPNPEP2, AQP4, LRRIQ4, VSIG10L, KCNJ12, DNAAF3, ADGRL2, TBC1D26, SERPINA3, POTEJ, ADCYAP1R1, A1CF, CHN2, RERG, LFNG, OR2T8, MCF2, CD1C, SPAG6, CDH18, RGS10, OXCT2, ARHGAP28, MC5R, CMKLR1, AQP6, RPGRIP1, GLYATL1, RARA, GRHL3, ELF5, KRTAP10-6, DBH, BOC, RAX2, CELSR1, ARAP3, SIK1, NRN1, ELFN2, SLC27A6, SDK1, HOXD1, SERPINB13, OR13C5, HOXD9, RHBG, KHDC3L, SV2C, LIN28B, QPCT, PTPRR, TM4SF5, RFPL4A, MSX2, OR13C3, BTBD17, TAL1, SLC35F2, PNPLA3, PTGIR, PABPC5, TREH, CDH23, HPD, PCOLCE2, LGR5, DMGDH, CABLES1, ZNF516, HHLA2, C10orf105, SPZ1, ZDHHC22, ITIH2, FHL2, TRIM61, MYL7, MLN, OR2J3, RAB17, ATP2B3, TFAP2D, EYA1, KLRD1, RD3, LONRF3, SCN5A, MAP1LC3C, ANKRD30B, SLITRK4, ETNPPL, PGM1, FGD4, KCNJ11, GOLGA8H, TGFB3, AGTR1, ISLR, HKDC1, FBXO2, CASQ1, PRR35, SPOCD1, CNBD1, GRIK3, CYBRD1, LINGO3, CFH, CES3, FLRT2, MC2R, AARD, PDE2A, RASSF8, ABCA6, PTCH1, HES2, IL9, SMOC1, ANO1, GAREM2, OPRM1, MAOA, RP1L1, ABCB4, PLPPR4, ATOH7, NELL1, NGFR, KLHL1, LRRC61, CNTNAP2, EFCAB5, TRIM56, SLC6A5, KCNS3, GNG3, ITPR2, DDX31, PTF1A, KCNIP4, GRIN2C, GADD45G, TMEM185B, TNNI1, TBX21, PLXNB2, FRMPD4, BAALC, BARHL1, C1orf94, INHBE, THSD4, ANKRD33B, GOLGA8O, RND3, BCL2, HES3, KCNA5, SORBS3, DCDC1, NTSR1, KIFC3, TTR, WNT9A, ABCA8, GRM8, ABCC8, SALL1, CHRM2, SLC45A3, GRM2, NWD2, NMUR1, ANKRD33, CHST13, GAS1, FGD3, APCDD1, NMNAT2, CD70, FAM110D, SFTPA2, CMTM3, CPNE6, DNAI2, TMEM171, STK32B, CXCR4, CXCL6, PLEKHA4, DRP2, STPG2, SMIM10, AP5M1, FZD9, COL21A1, CRIP2, LCN15, TRPM3, RFTN2, KIF12, WNT10A, MORC1, DDIT4L, LPL, DCLK3, OCSTAMP, INPPL1, ERBB4, MID1IP1, NKAIN4, FGF18, LYPD2, ASIC1, PDGFRA, FHAD1, NOX4, CSF2, PNMA3, TMEM229B, TMEM154, DACH1, SPHK1, FSTL1, CAMK1D, PALM, KCNE5, SIM1, USH1C, APCDD1L, GIPR, HAP1, JADE2, PTPRZ1, AK7, CAMK2B, GABRR3, ACY3, MATK, RAI14, PAPPA, CD300LG, SLCO5A1, NBPF26, OTX2, RFPL4AL1, ZNF804A, TRIM58, AKNAD1, GPR139, GK2, CCR2, MYADM, CRB2, CPA5, FCHSD1, CDCA7L, CRYGD, SBK2, IRAK3, PAX1, HOXC6, SLITRK3, LYPD6, COL12A1, ECE1, CPA2, RXRG, SLFN12, PCDHA1, BDH2, TMEM132B, KCNK12, GPC4, MMP25, ATP2A3, LRTM1, OSBP2, DPF3, GFAP, FAM181A, SPMIP4, PITX1, CKM, GNAT1, SYT6, MTMR11, GPR15, ALDH1A3, MAST4, DDX4, POTEE, ARHGEF26, GPR37L1, SATB2, GCM1, FZD5, CD226, SMOC2, HESX1, GLI3, NBPF10, FKBP10, NCMAP, CHST8, OTOP2, VEPH1, WNT5A, GABRG2, CSH1, TPO, FAM133A, YBX3, LGALS1, SLC16A6, MCOLN2, DOCK10, TWIST2, PON2, NYX, NABP1, LOC124900192, PYGM, MYLK2, RAB13, IL2RA, PMAIP1, PCDH17, COL3A1, OAF, PNMA6A, NTSR2, GYS2, ZNF488, POU4F3, EOGT, TPD52, PCDHB7, CHRNA5, GATA3, MICA, IMPG2, DRAXIN, GPR6, CES4A, CTDSPL, VASH2, PALMD, ADGRG4, RCVRN, FLNC, ADCY1, PRAMEF25, PBX3, OR2AT4, EMILIN3, BICDL1, TCF19, CCDC89, LYPD8, PRNP, CHIA, NETO1, EGFLAM, RD3L, HSPB8, BCL2L12, TES, CIDEC, LRP8, SGCZ, GALR1, TTPA, SSTR2, SLC13A1, SLC4A10, ASS1, TGIF2, VTN, TMEM229A, FAM124B, XDH, SOHLH2, GNB3, CEP126, S100B, INPP5D, PLEKHG5, PDLIM4, LZTS1, C6orf118, IGF2BP2, GALNT14, SBSN, FBXO47, NECTIN3, JAG2, LCNL1, GPR12, EYS, CCN4, POU3F4, IGF2, SLC2A14, MYO3A, RFX4, RBP3, TACR3, WFIKKN2, FOXB1, XKR9, PIWIL2, RCAN2, ANXA2R, GDA, KASH5, FAM174B, DCAF12L1, TSPAN18, PPP1R1A, SPINK5, CA14, EPB41L4B, SOX2, FGF23, KCNQ5, MAFF, ESRRB, DLX2, EMP3, PMP22, SOWAHC, ASB5, TRPS1, CRISPLD2, DRC11, RUNX3, FCHO1, ARGFX, NTN1, ZNF560, ENPP2, TLL1, TSTD1, GUCY2D, GLRA3, CD19, CACNG8, PRPH2, CLEC4D, STAC, MT1E, BLK, HAS3, LRRC38, CTXN3, SPNS2, NEUROD2, OR11H1, GATAD2A, AIPL1, NXPH1, RNF128, ERAP2, TRIM51, GPR78, RBM38, RASSF9, ABCA12, GRP, CCL2, SMAD3, FMO2, ARHGAP15, CLCF1, MICAL1, MDFI, APLNR, ABCA10, SLC1A7, XIRP1, FGF6, LYVE1, ITIH5, NXPH4, COL9A2, CLXN, GJB4, SLCO4C1, INPP4B, BCHE, COL14A1, EDIL3, SYNPO2, FIBCD1, GLP2R, NCALD, PDPN, MEP1A, KCNN1, TYRP1, PRAMEF4, FBLN5, SCEL, TANC2, RANBP3L, GSG1L, BMP5, GSG1, AQP1, OR2B3, CCL26, TIMP4, ANKRD29, SMYD1, MAGEA12, CLEC10A, PCDHB8, LMO4, FAT3, TGFB1I1, PSD4, STPG3, TGFB2, SFRP4, DPYS, PXDN, P2RY2, GRAMD1B, MYO7B, SLC13A2, LMO1, NEUROG1, BCL6B, LECT2, TCF3, RHOJ, PIRT, CDHR1, CFAP54, NWD1, MBOAT1, NKD2, HHIP, MGAT5, CNGB3, A4GALT, TAMALIN, COMTD1, UROC1, CABP2, GRIA4, CAMKV, PCDHGA3, DNAH17, SPIB, ACSS3, NDP, NNAT, UBASH3B, GDPD5, HTRA3, IFNLR1, HMGCLL1, SORCS3, CTDSP1, HAPLN1, ILDR2, RIPPLY1, VSTM4, DMBT1, ANO6, TRDN, MFGE8, APOBEC3D, OLFML3, LHX3, RP1, PDE6G, ATOH1, ASPDH, DOK6, SMIM22, GOLGA8R, DRD2, WNT3A, MSR1, ITPR3, PIGZ, SLC24A2, PTGER2, SEL1L2, PRELP, DGKB, TRPC5OS, DNTT, PPL, TLL2, PEX5L, PIP4K2A, CFAP91, NCKAP5, GFRA1, ZNF679, HPGD, SLC19A3, TSHZ2, TTC9, TP73, PDLIM2, LOC122455340, UXS1, TDRD9, CABP5, GNGT2, ST8SIA2, HMGA2, PPM1H, NET1, GLRA1, ADGRD2, WNT10B, CFAP47, GUCA1C, TTBK1, LLGL2, RALYL, CARD10, MYOCD, ZMAT4, OR1B1, PCDHGB1, DSCAML1, TPM2, NFAM1, SPSB4, TMEM215, SLC22A16, PROKR2, GCNT2, DMRTA1, ABCA9, SMIM24, OR10A2, RTBDN, MYT1L, KIF26A, CCND1, ABCG4, COL6A1, MSLN, SHROOM2, ZC3H12A, LACTBL1, AQP2, PDE1B, FBN3, AKAP4, PNCK, GLP1R, PI15, SLC6A20, PRAMEF20, HUNK, C7orf33, NTRK2, HLX, TMEM196, IMPG1, TNNI2, NKX3-1, HCAR1, FAM111B, MCC, SLC7A2, TRIM49D2, PPP3R2, SEZ6, EPHA8, TMEM244, ZBTB38, EEF1A2, GBX2, HOOK1, CARNS1, LEMD1, YAP1, EPN3, NFATC1, SLC6A3, MEDAG, EXOC3L1, CLC, ASB15, SCN7A, EOMES, PPP2R2C, IGFBP5, SPINK14, TRIM49C, RYR3, SCN2A, ITM2C, EYA4, RAMP1, SPACDR, PRAMEF19, ISM2, SYNJ2, LCE1E, HTR1A, CLDN4, CUBN, MEPE, LHX4, SPX, KL, SPMAP2, CDO1, MPZL3, KLHL4, GRIK1, LRP5, KLK11, KRT16, COL6A2, CPNE4, TAC1, EPHA6, TSPEAR, ANGPTL5, ABHD12B, OR1Q1, TRIM49B, BRINP2, AANAT, SUPT20HL2, MRAP2, DAPK2, UNC5D, AGRN, SOX13, GRID1, CHGB, IGFBP2, CSPG5, FAXDC2, GREB1L, ADAMTS12, TYRO3, ABCC3, GCOM1, PITX2, RND2, FOXG1, ATP1A4, NTN5, DCHS2, TIGAR, AASS, PIEZO1, EIF5A2, SULT1C4, TF, OR13D1, MUC16, CACNA2D4, NCAN, MGP, GOLGA6L2, OR1J2, SFN, NPVF, FAM111A, BARX2, F11R, PBX1, SLC51B, TEX15, RASL12, IQCJ-SCHIP1, OPN5, SGK1, ALX4, GLI1, TBX18, SH3GL3, RGS9BP, FOXL2NB, RIMS1, ETV6, OSBPL2, HS6ST1, ZC3H12C, TRIM49, LNX2, ANGPTL2, PTH2, MS4A4E, F3, PPP1R17, OR11H2, PIANP, LOC107986768, NTF3, OR1F1, SYT16, TEX13B, MAP7D3, RARB, ARL4C, GLDC, CRX, RESP18, TEX11, LRP1, C3orf22, DUSP9, SLC6A11, PITX3, LRRK1, NBPF14, NOTCH2, ARL4D, KCNN3, ORM1, FRMPD2, UNC119, RSPO2, PLEKHB1, FAT1, CLCN4, ESRRG, ORM2, LRRC18, KBTBD12, TXNDC2, PAQR9, RFPL4B, OGN, CITED1, HOXB2, DNM1, IQCF3, FZD1, TTC9B, METRN, ZNF479, SCUBE1, FGFRL1, GRPR, CACNA2D1, BAMBI, CLCNKA, NLRP1, ITGB6, EVA1C, GRIA3, MTMR7, DCN, AGBL2, NR2E3, OTX1, DAB1, ITGA2B, PNPLA5, CPXM2, TMEM114, TMEM150C, SIM2, DUX4, L3MBTL4, UBASH3A, ATP4A, PRAMEF26, GPR3, SYCP1, GCK, MC4R, RGN, EPO, HES5, ADRA2B, PRSS12, DMRTA2, ZFP36L1, GOLGA8M, IGDCC3, ATAD3C, CFHR1, CLIP4, HMCN2, QKI, ANKK1, OVOL2, SLITRK2, HEPACAM, ASCL1, CCNB3, IL22, TNN, TNIK, P4HA3, ATP6V0D2, TM4SF4, CHRM4, TTC29, CACNA1S, LAMC3, ENPP1, SLC13A3, TSKS, PTHLH, GYPA, FOXQ1, FOLH1, SLC38A5, SYT4, PCYT1B, NLGN4X, FOXL2, THBD, PSRC1, PDLIM3, ESX1, DKK1, PPFIBP1, GABRQ, TAL2, PHLDA1, SIX6, VCAM1, ITGB5, COL9A1, KCNJ2, ZFP36L2, GLI2, NHLH1, OR13C9, MEI4, OR1L6, ESYT2, BMP10, RGS9, CCDC172, MYZAP, H2BW1, RIN1, ITGA11, BMP8B, GPR68, SCG5, CIMAP2, CYTL1, SYDE1, LAMA1, CREB5, RXRA, TMPRSS2, MYOZ3, GPRC5C, BCAN, USH2A, CDK18, RTN4RL2, ACTN1, ADAM23, AR, ATP10D, ZNF467, ADGRE5, COL11A1, CYP4F11, HEPACAM2, MYH7, APOD
Column: vdaf194_suppl_supplementary_tables_2.xlsx-DE_genes_SHH_vs_other-Ensembl_Gene_stable_ID

Paper: PMC12559851 (part 1 of 9)
